Paper: PMC11760969 (part 2 of 2)
Source: Rummagene, which extracts columns of genes from supplementary tables. Genes are given as human symbols even where the study used another organism, and not in the table's order.

Column: 41467_2025_56130_MOESM12_ESM.xlsx-Fig_1F-Fig_1F_-_top_delta_gene_scores_dGS
Genes (15): BIRC5, ECT2, EVC, GLRX5, GOT2, LIPT1, ODC1, PDXK, PLPBP, PNPO, RPL17, SEPSECS, SFXN1, SHMT2, SLC25A38

Column: 41467_2025_56130_MOESM12_ESM.xlsx-Fig_2B-Fig_2B
Genes (14): CLPP, GOT2, MOCOS, NAIF1, ODC1, PDXK, PLPBP, PNPO, POLDIP2, SEPSECS, SHMT2, SLC25A38, SUCLA2, WDR5

Column: 41467_2025_56130_MOESM12_ESM.xlsx-Suppl_Fig_2A-Unnamed_10; 41467_2025_56130_MOESM12_ESM.xlsx-Suppl_Fig_2A-Unnamed_14
Genes (1389): AADAT, AARS1, AASDHPPT, ABCA13, ABCB7, ABCD4, ABCE1, ABL1, ABT1, ACAD9, ACLY, ACO2, ACOT4, ACP2, ACTL6A, ACTR2, ACTR6, ACTR8, ACVR2A, ACY1, ADAMTS17, ADAT2, ADCY10, ADSL, AFG2A, AFG2B, AFG3L2, AFM, AHCY, AHCYL1, AIRIM, ALDH18A1, ALDOA, ALG13, ALG2, ANAPC1, ANAPC11, ANAPC13, ANAPC15, ANAPC2, ANAPC4, ANAPC5, ANKLE2, AP2A1, AP2M1, AP2S1, AP3M1, APBB1, APEX1, APP, AQR, ARCN1, ARFRP1, ARGLU1, ARHGAP4, ARIH1, ARL2, ARMC7, ARNT, ARNT2, ARSB, ASH2L, ATF4, ATIC, ATL2, ATP1A1, ATP1B3, ATP5F1A, ATP5ME, ATP5MF-PTCD1, ATP5PB, ATP6AP1, ATP6AP2, ATP6V0B, ATP6V0C, ATP6V0D1, ATP6V1A, ATP6V1B2, ATP6V1E2, ATP6V1F, ATP6V1G1, ATR, AURKA, AURKB, B3GNT2, B4GALNT1, B4GALT4, BANF1, BARD1, BARHL1, BCAS2, BCL2L1, BCL9L, BCO2, BCR, BDP1, BIRC5, BMS1, BORA, BRD4, BRF1, BRF2, BRIX1, BSG, BUB3, BUD23, BUD31, BYSL, C18orf21, C1R, CABIN1, CABP7, CACTIN, CAD, CAND1, CAPZB, CARS1, CARS2, CASP8AP2, CBFA2T3, CBLN1, CCNA2, CCND3, CCNH, CCNK, CCT2, CCT3, CCT4, CCT6A, CCT8, CD163, CD300E, CD53, CD68, CDC123, CDC16, CDC20, CDC23, CDC27, CDC40, CDC45, CDC5L, CDC7, CDCA5, CDCA8, CDIPT, CDK1, CDK11A, CDK12, CDK13, CDK2, CDK7, CDK9, CDS2, CDT1, CEBPZ, CENPE, CENPK, CENPM, CENPN, CENPW, CEP97, CFAP298, CFL1, CHAF1A, CHAF1B, CHCHD4, CHD4, CHEK1, CHERP, CHL1, CHMP2A, CHMP5, CHMP6, CHORDC1, CHRM1, CHRNA2, CHRNG, CIAO1, CIAO2B, CIAO3, CIAPIN1, CINP, CIRBP, CKAP5, CKMT2, CLEC18C, CLINT1, CLNS1A, CLP1, CLPP, CLTC, CLXN, CMPK1, CNIH4, CNNM2, CNOT1, CNOT3, COA3, COA5, COA7, COASY, COPA, COPB1, COPB2, COPE, COPS3, COPS5, COPS6, COPZ1, COQ2, COX15, COX17, COX6C, CPA6, CPE, CPSF1, CPSF2, CPSF3, CPSF4, CRCP, CREBBP, CRLS1, CRNKL1, CRYBB2, CSE1L, CSNK2B, CSTF1, CSTF3, CTCF, CTDP1, CTNNA1, CTNNBL1, CTPS1, CTR9, CWC22, CYB5B, CYCS, CYTL1, DAD1, DAP3, DARS1, DARS2, DBF4, DBR1, DCAF13, DCTN5, DDB1, DDX10, DDX11, DDX20, DDX21, DDX23, DDX24, DDX27, DDX28, DDX3X, DDX41, DDX42, DDX46, DDX47, DDX49, DDX5, DDX51, DDX52, DDX54, DDX55, DDX56, DDX59, DDX6, DEFA6, DGCR6, DGKE, DGKQ, DHDDS, DHFR, DHX15, DHX33, DHX37, DHX38, DHX8, DHX9, DIMT1, DIS3, DKC1, DKK2, DLST, DMAC2L, DMAP1, DNA2, DNAAF10, DNAJA3, DNAJC17, DNLZ, DNM1L, DNM2, DOLK, DONSON, DPAGT1, DROSHA, DTL, DTYMK, DUSP6, DUT, DYNC1H1, DYNC1I2, DYNLL1, DYNLRB1, EARS2, EBAG9, EBNA1BP2, ECD, ECT2, EEF1A1, EEF1B2, EEF2, EEF2KMT, EFNB1, EFTUD2, EGR4, EIF1AD, EIF1AX, EIF2B1, EIF2B2, EIF2B3, EIF2B4, EIF2B5, EIF2S1, EIF2S3, EIF3A, EIF3B, EIF3CL, EIF3D, EIF3E, EIF3F, EIF3G, EIF3I, EIF3M, EIF4A1, EIF4A3, EIF4E, EIF5, EIF5A, EIF5AL1, EIF6, ELAC2, ELAVL1, ELL, ELL3, ELOA, ELOB, ELP1, ELP5, ELP6, EMC1, EMC3, EMC6, ENO1, EP300, EP400, EPRS1, ERCC3, ERH, ESF1, ESPL1, ETF1, EXOC7, EXOSC10, EXOSC2, EXOSC4, EXOSC5, EXOSC6, EXOSC8, EZH2, FAM131B, FAM50A, FARP1, FARSA, FARSB, FAU, FBL, FBXL5, FBXO25, FBXW11, FDX2, FEN1, FIP1L1, FKRP, FLG, FLT3, FNTB, FOXA3, FOXB1, FOXD4, FOXI3, FOXK1, FPGS, FUS, GAB2, GADD45B, GALNT8, GAPDH, GAR1, GART, GBF1, GBGT1, GDNF, GDPD2, GEMIN5, GET3, GFER, GFI1, GFM1, GGPS1, GINS1, GINS2, GINS3, GINS4, GLE1, GLYCTK, GMPPB, GMPR, GMPS, GNAZ, GNB1L, GNG10, GNL2, GNL3, GPN1, GPN2, GPN3, GPR52, GRAP, GRB2, GRPEL1, GRWD1, GSPT1, GTF2A2, GTF2B, GTF2E1, GTF3A, GTF3C1, GTF3C3, GTF3C4, GTPBP4, GUK1, H2BC11, H2BC12, H2BC13, H3C13, H3C15, H4C14, HARS1, HARS2, HAS3, HAUS1, HAUS4, HAUS5, HAUS6, HCFC1, HDAC3, HEATR1, HINFP, HIP1, HJURP, HMGA1, HMGA2, HMGCS1, HNRNPC, HNRNPH1, HNRNPK, HNRNPL, HNRNPU, HOXD10, HSCB, HSDL2, HSP90AB1, HSPA5, HSPA8, HSPA9, HSPD1, HSPE1, HSPE1-MOB4, HSPG2, HTATSF1, HTRA2, HUS1, HUWE1, HYOU1, IARS1, IARS2, IDH3A, IFITM3, IGBP1, IK, IL36R, ILF2, ILF3, IMP3, IMP4, INCENP, INPPL1, INTS1, INTS11, INTS2, INTS3, INTS4, INTS5, INTS7, INTS8, INTS9, IPO11, IPO13, IPO7, ISCA2, ISCU, ISG20L2, ISY1, ITGA3, JAZF1, KANSL3, KARS1, KAT8, KCMF1, KCNA1, KCNE4, KDM1A, KHSRP, KIF11, KIF23, KLRF1, KNL1, KPNB1, KRABD5, KRI1, KRR1, KRT24, LARS1, LARS2, LDB1, LEO1, LETM1, LIAS, LIN37, LIPT1, LITAF, LMO2, LONP1, LRPPRC, LRR1, LSM11, LSM2, LSM3, LSM4, LSM7, LTO1, LUC7L3, LYRM4, LYZ, MAD2L1, MAD2L2, MAK16, MAP7D1, MARS2, MASP1, MASTL, MAT2A, MAU2, MAX, MCF2, MCM2, MCM3, MCM3AP, MCM4, MCM5, MCM6, MCM7, MDC1, MDN1, MED1, MED11, MED12, MED14, MED17, MED19, MED21, MED22, MED24, MED26, MED27, MED30, MED31, MED4, MED6, MED7, MED8, MED9, MEN1, METTL1, METTL16, METTL17, METTL3, MFAP1, MIS12, MIS18A, MIS18BP1, MMS19, MMS22L, MNAT1, MOCS2, MRPL10, MRPL12, MRPL15, MRPL17, MRPL18, MRPL21, MRPL23, MRPL27, MRPL3, MRPL33, MRPL34, MRPL36, MRPL38, MRPL39, MRPL41, MRPL42, MRPL43, MRPL44, MRPL47, MRPL49, MRPL53, MRPL57, MRPS11, MRPS12, MRPS16, MRPS21, MRPS23, MRPS24, MRPS26, MRPS28, MRPS6, MRTO4, MSI2, MSTO1, MTBP, MTCH2, MTG1, MTG2, MTHFD1, MTOR, MTPAP, MTREX, MTX1, MVD, MVK, MYB, MYBBP1A, MYC, MYEOV, MYO15A, NAA15, NAA20, NAA25, NAA30, NAA38, NAA50, NAE1, NAPA, NARS1, NARS2, NCAPD2, NCAPG, NCBP1, NCBP2, NCOR1, NDC80, NDOR1, NDUFB10, NDUFB4, NDUFS2, NDUFS5, NDUFS8, NEDD1, NEDD8, NELFB, NELFCD, NF1, NFS1, NFYB, NFYC, NHERF1, NIFK, NIP7, NIPBL, NKAP, NKX3-1, NLE1, NMD3, NOB1, NOC3L, NOC4L, NOCT, NOL10, NOL12, NOL6, NOL8, NOL9, NOM1, NOP10, NOP16, NOP2, NOP56, NOP58, NPAT, NPLOC4, NR5A1, NRBP1, NRDE2, NRF1, NRIP3, NSA2, NSF, NSMCE1, NSMCE3, NUCLEOLIN, NUDT21, NUF2, NUMA1, NUP133, NUP160, NUP205, NUP43, NUP58, NUP62, NUP85, NUP88, NUP93, NUP98, NUS1, NUTF2, NVL, NXF1, OAS1, OGDH, OGT, OIT3, OPA1, OPN3, OR3A2, OR5T3, ORC1, ORC6, OSGEP, PA2G4, PABPC1, PABPN1, PAF1, PAFAH1B1, PAICS, PAK1IP1, PAM16, PARL, PAXIP1, PCBP1, PCBP2, PCDHGA4, PCF11, PCID2, PCNA, PDAP1, PDCD11, PDCD2, PDGFB, PDIA2, PDRG1, PEDS1, PELO, PELP1, PER1, PES1, PET117, PFDN2, PFDN5, PFDN6, PFN1, PGAM1, PGD, PGK1, PGS1, PHAX, PHB1, PHB2, PHF21B, PHF5A, PKMYT1, PKNOX1, PLA2G6, PLA2G7, PLK1, PLK4, PLRG1, PMF1, PMPCA, PMPCB, PNO1, PNPT1, PNRC2, POLA2, POLD1, POLD2, POLD3, POLE, POLE2, POLI, POLR1A, POLR1B, POLR1C, POLR1E, POLR1F, POLR1H, POLR2B, POLR2C, POLR2D, POLR2E, POLR2F, POLR2G, POLR2I, POLR2K, POLR2L, POLR3A, POLR3B, POLR3C, POLR3E, POLR3F, POLR3H, POLR3K, POLRMT, POP5, PP2D1, PPA1, PPAN, PPIL1, PPIL4, PPP1CB, PPP1R10, PPP1R2, PPP1R7, PPP1R8, PPP2CA, PPP2R1A, PPP2R2A, PPP4C, PPP4R2, PPWD1, PRC1, PREB, PRELID1, PRELID3B, PRIM1, PRKAR1B, PRKD3, PRKDC, PRMT1, PRMT5, PRPF19, PRPF3, PRPF31, PRPF38A, PRPF38B, PRPF4, PRPF6, PRPF8, PRR5-ARHGAP8, PSIP1, PSMA1, PSMA2, PSMA3, PSMA4, PSMA5, PSMA6, PSMA7, PSMB1, PSMB2, PSMB3, PSMB4, PSMB5, PSMB6, PSMB7, PSMC1, PSMC2, PSMC3, PSMC4, PSMC5, PSMC6, PSMD1, PSMD12, PSMD13, PSMD14, PSMD2, PSMD3, PSMD4, PSMD6, PSMD7, PSMD8, PSMG4, PSTK, PTCD3, PTMA, PTPMT1, PTPN1, PTPN11, PTPN23, PUF60, PWP2, RAB11FIP4, RAB36, RABGGTA, RABGGTB, RACGAP1, RACK1, RAD21, RAD9A, RAE1, RAN, RANBP1, RANGAP1, RARS1, RARS2, RASGEF1C, RBBP4, RBBP5, RBBP6, RBBP8, RBM14, RBM17, RBM18, RBM19, RBM22, RBM25, RBM39, RBM8A, RBX1, RCC1, REXO2, RFC2, RFC3, RFC4, RFC5, RHBDD1, RHEBL1, RIC1, RIF1, RIOK1, RIOK2, RIPK1, RMP64, RNF113A, RNF145, RNF40, RNF8, RNGTT, RNMT, RNPC3, RNPS1, ROMO1, RPA1, RPA2, RPA3, RPAIN, RPAP1, RPF2, RPL10, RPL10A, RPL11, RPL12, RPL13, RPL13A, RPL14, RPL15, RPL17, RPL18, RPL18A, RPL19, RPL23, RPL23A, RPL24, RPL26, RPL27, RPL27A, RPL28, RPL3, RPL30, RPL31, RPL32, RPL34, RPL35A, RPL36, RPL37, RPL37A, RPL38, RPL39, RPL4, RPL5, RPL6, RPL7, RPL7A, RPL8, RPL9, RPLP0, RPLP1, RPLP2, RPN1, RPP14, RPP21, RPP30, RPP38, RPP40, RPRD1B, RPRD2, RPS11, RPS12, RPS13, RPS14, RPS15, RPS15A, RPS16, RPS17, RPS18, RPS19, RPS2, RPS20, RPS23, RPS24, RPS25, RPS26, RPS27A, RPS28, RPS29, RPS3, RPS3A, RPS4X, RPS5, RPS6, RPS8, RPS9, RPTOR, RPUSD4, RREB1, RRM1, RRM2, RRP12, RRP15, RRP36, RRP9, RRS1, RSL1D1, RSL24D1, RTCB, RTF1, RUVBL1, RUVBL2, RWDD2B, S100A1, SACM1L, SAE1, SAP18, SAP30BP, SARS2, SART3, SATL1, SBDS, SBNO1, SCAP, SCARB2, SCARF2, SCD, SCFD1, SCIN, SCO2, SCUBE1, SDAD1, SDE2, SDHD, SEC13, SEC14L4, SEC61A1, SELPLG, SENP1, SENP6, SF1, SF3A1, SF3A2, SF3A3, SF3B1, SF3B2, SF3B3, SF3B4, SF3B5, SFPQ, SGF29, SHMT2, SHQ1, SKP1, SLC16A1, SLC25A26, SLC26A7, SLC2A3, SLC30A9, SLC39A11, SLC39A13, SLC5A5, SLC7A6OS, SLU7, SMARCA4, SMARCB1, SMARCD1, SMARCE1, SMC1A, SMC2, SMC3, SMC4, SMC6, SMCHD1, SMG1, SMG6, SMNDC1, SMU1, SNAP23, SNAPC1, SNAPC2, SNAPC3, SNAPC5, SNF8, SNRNP200, SNRNP25, SNRNP27, SNRNP35, SNRPA1, SNRPB, SNRPC, SNRPD1, SNRPD2, SNRPD3, SNRPE, SNRPF, SNRPG, SNU13, SNUPN, SNW1, SOD1, SOD2, SOHLH2, SON, SOS1, SOX17, SP1, SPC24, SPC25, SPDL1, SPOUT1, SQSTM1, SRBD1, SREBF1, SRF, SRP14, SRP54, SRP9, SRRT, SRSF1, SRSF10, SRSF11, SRSF2, SRSF3, SRSF7, SS18L2, SSBP1, SSRP1, SSU72, ST20-MTHFS, STAM2, STAT5B, STK35, STN1, STRAP, STX5, SUB1, SUGT1, SUMO2, SUPT16H, SUPT5H, SUPT6H, SUPV3L1, SUZ12, SYMPK, SYS1, SYT13, TAF10, TAF1B, TAF1C, TAF4, TAF5, TAF5L, TAF6, TAF6L, TAF7, TAF8, TANGO6, TARDBP, TARS1, TARS2, TBCB, TBCD, TBL3, TBP, TCF3, TCP1, TEN1, TERF2, TFIP11, TFRC, THAP1, THOC3, THOC7, TICRR, TIMELESS, TIMM10, TIMM13, TIMM23, TIMM29, TIMM44, TIMM50, TIMM8A, TINF2, TMA16, TMED2, TNFRSF13C, TOM1L2, TOMM20, TOMM22, TOMM40, TONSL, TOP2A, TOP3A, TP53RK, TPI1, TPT1, TPX2, TRAIP, TRAPPC1, TRAPPC11, TRAPPC3, TRAPPC4, TRAPPC8, TRIAP1, TRIM28, TRIM32, TRIM8, TRIR, TRMT112, TRMT5, TRNT1, TRPM7, TRRAP, TSEN54, TSG101, TSPYL5, TSR1, TSR2, TSSK2, TTC27, TTF1, TUBA1B, TUBB, TUBB4B, TUBB8, TUBG1, TUBGCP2, TUBGCP4, TUBGCP5, TUBGCP6, TUT1, TXN, TXNDC9, TXNL4A, TYMS, U2AF1, U2AF2, U2SURP, UBA1, UBA2, UBA3, UBA52, UBAP1, UBC, UBE2I, UBE2M, UBE2N, UBE2S, UBL5, UBN1, UBR2, UBR4, UBTF, UFD1, UGP2, UMPS, UPF1, UPF2, UQCRC1, UQCRH, UQCRQ, URB1, URI1, USP36, USP5, USP8, USP9X, USPL1, UTP15, UTP20, UTP4, VARS1, VCP, VMA12, VMA22, VMP1, VPS25, VPS28, VPS29, VPS41, VPS4A, VPS51, VPS54, VPS8, VSX1, WARS1, WASF2, WBP11, WDHD1, WDR1, WDR12, WDR18, WDR3, WDR33, WDR43, WDR5, WDR55, WDR7, WDR70, WDR74, WDR75, WDR77, WDR82, WDR83, WEE1, WHRN, XAB2, XPO1, XRCC6, XRN1, XRN2, YARS1, YARS2, YBX3, YJU2, YJU2B, YKT6, YME1L1, YPEL1, YRDC, YY1, YY2, ZBTB11, ZC3H18, ZEB2, ZFP82, ZFR, ZMAT2, ZMAT5, ZMIZ1, ZNF492, ZNF559, ZNF668, ZNF830, ZNHIT2, ZPR1, ZRSR2, ZSCAN21, ZSWIM8

Column: 41467_2025_56130_MOESM12_ESM.xlsx-Suppl_Fig_3A-delta_Gene_Scores_dGS_for_B6_pathway_genes
Genes (56): AADAT, ABAT, ACCS, ACCSL, AGXT, AGXT2, ALAS1, ALAS2, AZIN1, BCAT1, BCAT2, CBS, CSAD, CTH, DDC, GAD1, GAD2, GADL1, GCAT, GLDC, GOT1, GOT1L1, GOT2, GPT, GPT2, HDC, KYAT1, KYAT3, KYNU, MOCOS, NFS1, OAT, ODC1, PDXDC1, PDXK, PDXP, PLPBP, PNPO, PSAT1, PYGB, PYGL, PYGM, SCLY, SDS, SDSL, SEPSECS, SGPL1, SHMT1, SHMT2, SPTLC1, SPTLC2, SPTLC3, SRR, TAT, THNSL1, THNSL2

Column: 41467_2025_56130_MOESM12_ESM.xlsx-Suppl_Fig_3B-Unnamed_1
Genes (20): MAGT1, MPC2, SFXN1, SLC14A2, SLC20A2, SLC22A12, SLC22A2, SLC22A25, SLC25A32, SLC25A38, SLC26A1, SLC31A2, SLC38A5, SLC39A4, SLC43A3, SLC4A11, SLC51B, SLC67A1, SLC6A19, SLC7A8

Column: 41467_2025_56130_MOESM12_ESM.xlsx-Suppl_Fig_3B-Unnamed_4
Genes (20): FLVCR1, LETM1, SLC19A1, SLC22A15, SLC23A1, SLC25A10, SLC26A4, SLC2A5, SLC30A9, SLC34A3, SLC35B1, SLC39A7, SLC41A1, SLC41A2, SLC45A1, SLC5A3, SLC5A7, SLC5A8, SLC9A4, SPNS2

Column: 41467_2025_56130_MOESM12_ESM.xlsx-Suppl_Fig_10A-Unnamed_1
Genes (678): AARS2, ABCB10, ABCB7, ABCB8, ABCD1, ABCD3, ABHD10, ABHD11, ABHD16A, ACAA1, ACAA2, ACAD10, ACAD8, ACAD9, ACADM, ACADS, ACADSB, ACADVL, ACAT1, ACBD5, ACO2, ACOT13, ACOT8, ACOT9, ACOX1, ACOX3, ACSF2, ACSF3, ACSL1, ACSL4, ACSM3, ADCK1, ADPGK, AFG3L2, AGK, AGPAT5, AGPS, AIFM1, AK2, AK3, AK4, AKAP1, AKR7A2, ALDH18A1, ALDH1B1, ALDH1L2, ALDH2, ALDH4A1, ALDH5A1, ALDH6A1, ALDH9A1, ALDOA, ALKBH7, APOBR, APOO, APOOL, ARG2, ARL2, ARL6IP1, ARL8B, ARMC1, ARMC10, ARMCX3, ATAD3A, ATAD3B, ATP5F1A, ATP5F1B, ATP5F1C, ATP5F1D, ATP5ME, ATP5MF, ATP5MG, ATP5MK, ATP5PB, ATP5PD, ATP5PO, ATPAF1, AUH, BAK1, BAX, BCAT2, BCKDK, BCL2L1, BCL2L13, BCS1L, BID, BRIX1, C1QBP, C8orf82, CALU, CARD19, CAT, CBR4, CCDC127, CENPF, CHCHD1, CHCHD3, CHCHD4, CHDH, CHID1, CISD1, CLCC1, CLPB, CLPP, CLPX, CMPK2, CNP, COA1, COA3, COA7, COMTD1, COQ3, COQ8A, COQ8B, COX11, COX20, COX4I1, COX5A, COX5B, COX6A1, COX6B1, COX6C, COXFA4, CPOX, CPT1A, CPT2, CRYZ, CS, CTPS2, CYB5B, CYB5R1, CYB5R3, CYC1, CYCS, DAP3, DARS2, DBT, DCXR, DDX28, DECR1, DECR2, DGUOK, DHODH, DHRS1, DHRS2, DHRS4, DHTKD1, DHX30, DIABLO, DLAT, DLD, DLST, DMAC2, DMAC2L, DNAJA3, DNAJC11, DTYMK, DUT, EARS2, ECH1, ECHDC3, ECHS1, ECI1, ECI2, EHHADH, ELAC2, ENDOG, ERAL1, ERAP1, ETFA, ETFB, ETFDH, ETHE1, EXD2, FAF2, FAHD1, FAHD2A, FAM162A, FAR1, FARS2, FASTKD1, FASTKD2, FASTKD4, FASTKD5, FDPS, FDX1, FDXR, FECH, FEM1B, FH, FIS1, FKBP8, FLAD1, FOXRED1, FPGS, FUNDC1, FUNDC2, GATB, GATD3, GCAT, GCDH, GDAP1, GDI2, GFM1, GFM2, GHITM, GLOD4, GLS, GLUD1, GNPAT, GOT2, GPAM, GPD2, GRHPR, GRPEL1, GRPEL2, GRSF1, GSR, GSTK1, GTPBP10, GTPBP3, GTPBP6, GUF1, H3C15, HACL1, HADH, HADHA, HADHB, HAGH, HARS2, HAX1, HCCS, HDHD5, HEATR1, HIBADH, HIBCH, HIGD1A, HIGD2A, HK1, HK2, HMGCL, HNRNPA3, HSD17B10, HSD17B4, HSD17B7, HSD17B8, HSDL1, HSDL2, HSPA9, HSPD1, HSPE1, HTATIP2, HTRA2, IARS2, IBA57, IDH2, IDH3A, IDH3B, IDH3G, IGF2BP2, IMMP1L, IMMT, IPO5, ISOC2, ITGA4, KARS1, KGD4, KYAT3, L2HGDH, LACTB, LACTB2, LAP3, LARS2, LDAH, LDHA, LDHB, LETM1, LETMD1, LIAS, LONP1, LONP2, LRPPRC, LYPLA1, LYPLAL1, LYRM7, MACROD1, MARCKS, MARS2, MAVS, MCAT, MCCC1, MCCC2, MCL1, MCU, MCUB, MCUR1, MDH2, ME2, MECR, MFF, MFN2, MGME1, MGST1, MGST3, MIEF1, MIMS2, MINPP1, MIPEP, MIX23, MLYCD, MMAB, MMUT, MOCS1, MPV17, MPV17L2, MRPL1, MRPL10, MRPL11, MRPL12, MRPL13, MRPL14, MRPL15, MRPL16, MRPL17, MRPL18, MRPL19, MRPL20, MRPL21, MRPL22, MRPL23, MRPL24, MRPL27, MRPL28, MRPL3, MRPL32, MRPL33, MRPL34, MRPL37, MRPL38, MRPL39, MRPL4, MRPL40, MRPL41, MRPL43, MRPL44, MRPL45, MRPL46, MRPL47, MRPL48, MRPL50, MRPL53, MRPL55, MRPL57, MRPL58, MRPL9, MRPS10, MRPS11, MRPS12, MRPS15, MRPS16, MRPS17, MRPS18A, MRPS18B, MRPS2, MRPS22, MRPS23, MRPS24, MRPS25, MRPS27, MRPS28, MRPS30, MRPS31, MRPS33, MRPS34, MRPS35, MRPS5, MRPS6, MRPS7, MRPS9, MRRF, MRS2, MT-ATP8, MT-CO2, MT-ND4, MT-ND5, MTCH1, MTCH2, MTFP1, MTFR2, MTG2, MTHFD1L, MTHFD2, MTIF2, MTNAP1, MTO1, MTPAP, MTREX, MTRF1, MTX1, MTX2, MUL1, MYBBP1A, NADK2, NARS2, NDUFA10, NDUFA12, NDUFA13, NDUFA5, NDUFA6, NDUFA7, NDUFA8, NDUFA9, NDUFAB1, NDUFAF2, NDUFAF4, NDUFAF6, NDUFAF7, NDUFB10, NDUFB11, NDUFB3, NDUFB4, NDUFB5, NDUFB6, NDUFB7, NDUFB9, NDUFS1, NDUFS2, NDUFS3, NDUFS5, NDUFS6, NDUFS7, NDUFS8, NDUFV1, NDUFV2, NFS1, NFU1, NIBAN2, NIF3L1, NIPSNAP1, NIPSNAP2, NIPSNAP3A, NIT2, NLN, NME1, NME3, NMNAT3, NNT, NOA1, NOLC1, NPEPPS, NSUN2, NT5DC2, NT5DC3, NUDT19, NUDT8, NUP153, OAT, OCIAD1, OGDH, OMA1, OPA1, OPA3, OXA1L, OXCT1, OXNAD1, PAM16, PARK7, PARL, PC, PCCA, PCCB, PCK2, PCMT1, PDE12, PDHA1, PDHB, PDHX, PDK3, PDPR, PECR, PEX11B, PEX14, PEX16, PEX3, PGAM5, PHB1, PHB2, PITRM1, PKM, PLD3, PLPBP, PMPCA, PMPCB, PNKD, PNPLA8, PNPT1, POLDIP2, POLG, POLRMT, PPA2, PPIA, PPIF, PPOX, PPTC7, PRDX3, PRDX4, PRDX5, PRG2, PRKAR2A, PRORP, PRPF8, PTCD2, PTCD3, PTGES2, PTPMT1, PTRH1, PTRH2, PUS1, PUSL1, PXMP2, PXMP4, PYCR1, PYCR2, QDPR, QRSL1, QTRT1, QTRT2, RAN, RARS2, RCC1L, RDH13, RDH14, REXO2, RHOT1, RHOT2, RIDA, RMDN1, RMDN2, RMDN3, RMND1, ROMO1, RPF2, RPL15, RPL19, RPL29, RPLP1, RPUSD3, RSL1D1, RTN4IP1, SAMM50, SAR1A, SARS2, SCCPDH, SCO1, SCO2, SCP2, SDHA, SDHB, SDHC, SDR39U1, SELPLG, SF3B1, SF3B2, SFXN1, SFXN2, SFXN3, SFXN4, SHMT2, SIRT5, SLC25A1, SLC25A10, SLC25A11, SLC25A12, SLC25A13, SLC25A17, SLC25A19, SLC25A20, SLC25A21, SLC25A22, SLC25A24, SLC25A25, SLC25A29, SLC25A3, SLC25A32, SLC25A33, SLC25A4, SLC25A40, SLC25A46, SLC25A5, SLC25A6, SLIRP, SNAP29, SOD2, SPCS3, SPG7, SPRYD4, SQOR, SRSF6, SSBP1, STOML2, SUCLA2, SUCLG1, SUCLG2, SUGCT, SUOX, SUPV3L1, TACO1, TAMM41, TARS2, TATDN1, TDRKH, TFAM, TFB1M, TFB2M, THEM4, TIMCC, TIMM13, TIMM17A, TIMM17B, TIMM21, TIMM22, TIMM29, TIMM44, TIMM50, TIMM9, TIMMDC1, TMEM11, TMEM126A, TMEM126B, TMEM14C, TMEM160, TMEM177, TMEM223, TMEM256, TMEM70, TMT1A, TMX4, TOMM20, TOMM22, TOMM40, TOMM40L, TOMM5, TOMM70, TOP1MT, TPX2, TRAP1, TRIT1, TRMT1, TRMT10C, TRMT5, TRMT61B, TRMU, TRNT1, TRUB1, TSFM, TSPO, TST, TTC19, TUFM, TWNK, TXNRD2, UMPS, UQCC6, UQCRB, UQCRC1, UQCRC2, UQCRQ, USP30, VARS2, VDAC1, VDAC2, VDAC3, VPS13A, VWA8, WARS2, XPNPEP3, YARS2, YME1L1

Column: 41467_2025_56130_MOESM12_ESM.xlsx-Suppl_Fig_10C-Suppl_Fig_10C_Label_Free_Quantiﬁcation_LFQ_for_detected_PLP-dependent_proteins_in_the_Mitochondria_IPs_of_WT_ad_SLC25A38_KO_K562_cells
Genes (8): BCAT2, GCAT, GOT2, KYAT3, NFS1, OAT, PLPBP, SHMT2

Column: 41467_2025_56130_MOESM12_ESM.xlsx-Suppl_Fig_10D-Suppl_Fig_10D_Log2_fold_change_for_SLC25_proteins_identified_in_the_MitoIPs_of_SLC25A38_KO_and_WT_K562_cells
Genes (24): SLC25A1, SLC25A10, SLC25A11, SLC25A12, SLC25A13, SLC25A15, SLC25A17, SLC25A19, SLC25A20, SLC25A21, SLC25A22, SLC25A24, SLC25A25, SLC25A29, SLC25A3, SLC25A32, SLC25A33, SLC25A38, SLC25A4, SLC25A40, SLC25A46, SLC25A5, SLC25A51, SLC25A6
